Paper: PMC11619806
Source: Rummagene, which extracts columns of genes from supplementary tables. Genes are given as human symbols even where the study used another organism, and not in the table's order.

Column: MOL2-18-2906.nxml-Table_1-Marker
Genes (15): AIF1 CCR2 CD14 CD36 CD68 CD69 CD74 CD86 CLEC12A CX3CR1 P2RY12 SALL1 SPP1 TGFBI TMEM119
